Paper: PMC11046969 (part 2 of 2)
Gene lists read by software from the paper's tables and supplementary files (Rummagene). Names were converted to human gene symbols, whatever the organism studied; row order is not kept.

Column: 12964_2024_1587_MOESM13_ESM.xlsx-CellChat_Ex-ligand
Genes (18): CDH2, EFNA5, EFNB2, FGF7, FN1, IGF1, IL34, LAMA2, LAMA3, NCAM1, NEGR1, PDGFC, PECAM1, SEMA3A, SEMA3C, SEMA3D, SEMA6A, VWF

Column: 12964_2024_1587_MOESM13_ESM.xlsx-CellChat_Ex-receptor
Genes (14): CDH2, CSF1R, DAG1, EPHA3, EPHB1, FGFR1, FGFR2, IGF1R, NCAM1, NCAM2, NEGR1, PDGFRA, PECAM1, PLXNA4

Column: 12964_2024_1587_MOESM13_ESM.xlsx-CellChat_Sed-ligand
Genes (39): ADIPOQ, C3, CD22, CD226, CDH2, CSF1, ENTPD1, FGF1, FGF7, FN1, GAS6, IGF1, IL34, JAM3, LAMA2, LAMA3, LAMC1, LGALS9, NCAM1, NECTIN2, NECTIN3, NEGR1, NRXN1, PDGFC, PECAM1, PROS1, PTPRC, SEMA3C, SEMA3D, SEMA6A, TGFB1, TGFB2, THBS2, TNXB, VEGFA, VEGFD, VWF, WNT5A, WNT9A

Column: 12964_2024_1587_MOESM13_ESM.xlsx-CellChat_Sed-receptor
Genes (29): ADIPOR2, ADORA1, AXL, C3AR1, CD22, CD226, CD47, CDH2, CSF1R, DAG1, FGFR1, FGFR2, FLT1, FLT4, FZD3, FZD4, IGF1R, JAM3, MERTK, NCAM1, NECTIN2, NEGR1, NLGN1, PDGFRA, PECAM1, PLXNA2, PLXNA4, PTPRC, SV2C

Column: 12964_2024_1587_MOESM22_ESM.xlsx-Dataset_S5-Unnamed_0
Genes (967): ABCA1, ABCA8, ABCA9, ABL1, ABLIM3, ACACA, ACER3, ACLY, ACO1, ACSL1, ACSL4, ACSS2, ACTG1, ADAM10, ADAM12, ADAM22, ADAM9, ADAMTS18, ADAMTS5, ADAMTS9, ADAMTSL3, ADCY5, ADD1, ADD3, ADGRD1, ADGRG1, ADGRL2, ADGRL3, ADGRL4, ADIG, ADIPOQ, ADIPOR2, ADNP, AFF4, AGAP3, AGTR1, AHCYL2, AHI1, AIG1, AK4, AKAP13, AKT3, ALDH1A2, ALDH1A3, ALOX15, ANG, ANKRD6, ANTXR1, ANTXR2, ANXA2, AOX1, APAF1, APBB1IP, APBB2, APC, APOA1, AQP1, ARFGEF1, ARGLU1, ARHGAP10, ARHGAP12, ARHGAP15, ARHGAP18, ARHGAP21, ARHGAP24, ARHGAP26, ARHGAP28, ARHGAP29, ARHGAP42, ARHGAP5, ARHGAP6, ARHGEF10, ARHGEF3, ARHGEF9, ARID5B, ARL13B, ARL15, ART4, ASAP3, ASCL3, ASPH, ATG7, ATL2, ATP1B1, ATP2A2, ATP2B1, ATP8A1, ATXN10, AUH, B3GALT5, BACH2, BBS9, BCAM, BCAR3, BCHE, BEND5, BICC1, BICD1, BICRAL, BMPR1A, BNC2, BZW1, C2CD5, C8orf34, C9orf72, CA3, CABLES1, CACNA1C, CACNB2, CADM2, CADPS2, CALCRL, CALD1, CAMK1D, CAMK2D, CAMKK2, CAPN2, CARMIL1, CAT, CAV1, CAVIN1, CAVIN2, CAVIN3, CBFA2T2, CCDC14, CCDC17, CCDC6, CCDC68, CCDC85A, CCPG1, CD163, CD2AP, CD81, CDC14B, CDH11, CDH13, CDK14, CDK19, CDK6, CDON, CELF2, CENPP, CEP120, CEP83, CERT1, CFAP100, CFD, CFH, CFL1, CGNL1, CHD7, CHD9, CHIC2, CHST15, CHST9, CHSY3, CIDEA, CIRBP, CLCN5, CLDN5, CLEC1A, CLEC3B, CLIC5, CLIP1, CLMP, CMIP, CMTM8, CMTR1, COBLL1, COL12A1, COL14A1, COL1A1, COL1A2, COL3A1, COL4A5, COL5A2, COL6A1, COL6A6, COL8A1, COLEC12, COMMD6, COQ8A, COX4I1, CPE, CPEB4, CPM, CPXM2, CREB3L2, CREB5, CREBBP, CRIM1, CSGALNACT1, CSPP1, CST3, CTNNA2, CTNNAL1, CXADR, CXCL16, CYBRD1, CYP27A1, CYYR1, DAPK1, DCAF6, DCK, DCLK1, DCN, DDIT4, DDR2, DDX17, DDX42, DDX46, DDX5, DDX51, DENND2A, DENND5B, DGAT2, DIAPH3, DIP2B, DIP2C, DISP1, DKK3, DLC1, DLG1, DNAI7, DNAJC1, DNMT3A, DOCK11, DOCK7, DOCK9, DOP1A, DPYSL2, DSE, DTX2, DYNC1I1, EBF1, EBF2, EBF3, ECM2, EDA, EEF1A1, EEF1B2, EEF2, EFEMP1, EFNA5, EFNB2, EGFR, EHBP1, EHMT1, EIF1, EIF3M, ELK3, ELMO1, ELOVL5, ELOVL6, ELOVL7, EMCN, ENTPD1, EPB41L4A, EPS8, ERG, ESAM, ESR1, ETS1, ETV1, ETV6, EXOC6, EXT1, EYA1, EYA4, FABP4, FABP5, FAM107B, FAM117B, FAM13C, FAM171A1, FAM222B, FAP, FASN, FAT1, FAT3, FAU, FBLN5, FBN1, FBXL20, FBXO32, FBXO34, FCHSD2, FERMT2, FGD4, FGFR1, FIG4, FIGN, FKBP5, FLI1, FLNB, FLRT2, FLT1, FMNL2, FMO1, FN1, FNBP1, FNDC3B, FNIP1, FOCAD, FOXO1, FOXO3, FOXP1, FRMD4A, FRMD5, FRMPD4, FRS2, FSTL1, FTH1, FYN, FZD4, GALNTL6, GASK1B, GATA4, GATA5, GATA6, GBE1, GFOD1, GGT5, GGTA1, GHR, GJC1, GK, GLCE, GLI2, GLI3, GLIS3, GLUL, GNA12, GNA14, GNAI1, GNAQ, GNG2, GPC3, GPC6, GPIHBP1, GPM6A, GPX3, GRID2, GRIP1, GRK3, GRK5, GSK3B, GSN, GTF2I, GUCY1B1, GULP1, GXYLT2, HACD2, HDAC9, HDLBP, HEG1, HELZ, HERC4, HHAT, HK1, HLCS, HNRNPDL, HPGD, HS2ST1, HSD11B1L, HSD17B12, HSP90AA1, HSP90AB1, HSPB1, HYCC1, ID3, IFT43, IGF1, IGF1R, IGFBP5, IGFBP7, IL13RA1, IL15, IL17B, IL1RAP, IL33, IL6R, IL6ST, IMMP2L, INSR, IQGAP2, IRAG1, IRF2, ISM1, ITGA7, ITGB5, ITPRID2, IVNS1ABP, JADE3, JARID2, JAZF1, KANK3, KAT6B, KATNBL1, KAZN, KCNB2, KCNIP4, KCTD3, KCTD9, KDM2A, KDSR, KIAA1958, KIF21A, KIF5B, KLF12, KLF2, KLF9, KLHDC10, KMT2E, KPNA1, KRT8, KSR1, KXD1, LAMA2, LAMA3, LAMC1, LARP1, LARP7, LCLAT1, LCORL, LDB2, LDLRAD4, LGALS1, LGALS3, LHFPL3, LIMA1, LIMS1, LIPA, LMO4, LNX1, LONP2, LPAR1, LPIN1, LPL, LRCH1, LRFN5, LRIG2, LRMDA, LRP1, LRP1B, LRRC1, LRRC36, LRRC8D, LRRK1, LRRTM4, LSAMP, LTBP1, LTBP2, LUZP1, MACF1, MACROH2A1, MAGI3, MALSU1, MALT1, MAN1A1, MAOA, MAP1B, MAP3K1, MAP3K13, MAP3K20, MAP4K3, MAPK10, MATN2, MBNL2, MBOAT2, MBTD1, MCF2L, MCTP1, MCU, ME1, MECOM, MED13L, MEF2C, MEIOB, MEIS1, MEOX2, METTL15, MFAP5, MGLL, MGP, MICU3, MID1, MITF, MLLT3, MLXIP, MMD, MMP16, MOB1B, MORC4, MPP7, MRAS, MROH1, MRTFB, MSI2, MSN, MSRB3, MTPN, MTR, MTSS1, MVP, MX1, MXI1, MYO1B, MYO1D, MYO1E, MYO6, MYO9A, MYRIP, NACA, NALCN, NAV1, NAV2, NCALD, NCAM1, NCK1, NCK2, NCOA1, NCOA2, NCOA7, NDRG1, NDRG3, NDUFS4, NEBL, NECTIN3, NEDD4L, NEGR1, NEK1, NELL1, NEURL1B, NFAT5, NFIA, NFIC, NFIX, NFKBIA, NHLRC3, NKD1, NOTCH4, NOVA1, NPAS3, NR2F2, NREP, NRG1, NRP1, NRXN1, NT5C2, NTM, NTRK2, NUAK1, NVL, OGDH, OGT, OR2H2, ORC4, OXCT1, OXR1, P3H2, P4HA1, PACSIN2, PAG1, PAQR8, PARD3, PARVA, PAXBP1, PBX1, PBX3, PCCA, PCDH9, PCGF3, PCM1, PCOLCE2, PCSK6, PDE10A, PDE1A, PDE3B, PDE4D, PDE8A, PDGFC, PDGFRA, PDK4, PDZRN3, PEAR1, PECAM1, PELI1, PFKFB3, PGM5, PHACTR1, PHF14, PHF20L1, PICALM, PID1, PIK3CB, PIK3R1, PIP4K2A, PITPNC1, PITPNM2, PKHD1L1, PKIG, PKP4, PLAC8, PLCB1, PLCB4, PLCE1, PLCL1, PLCL2, PLD1, PLEKHA7, PLIN1, PLOD2, PLPP1, PLPP3, PLVAP, PLXDC2, PLXNA4, PNISR, POSTN, POU2F1, PPARG, PPM1L, PPP1R13B, PPP2R5A, PPP6R2, PRDM5, PREX2, PRICKLE1, PRKAR2B, PRKCA, PRR16, PRRC2B, PSD3, PSEN1, PTBP2, PTGER3, PTGR1, PTK2B, PTMA, PTPN13, PTPRA, PTPRB, PTPRC, PTPRD, PTPRE, PTPRK, QKI, QTMAN, R3HDM1, RABGAP1, RABGAP1L, RACK1, RAD51B, RALB, RALGAPA1, RALGPS2, RAMP2, RAPGEF1, RAPGEF2, RAPGEF5, RASAL2, RASGRF2, RASGRP3, RASSF3, RASSF8, RB1CC1, RBFOX2, RBM47, RBMS1, RBPJ, RCSD1, RERG, RESF1, RETREG1, REXO2, RFX2, RGMA, RGS5, RHOJ, RIN2, RIN3, RNF144A, RNF169, RNF180, RNF19A, RNF217, RNPC3, ROR1, RORA, RPGRIP1L, RPL13, RPL15, RPL17-C18orf32, RPL18, RPL18A, RPL19, RPL23, RPL23A, RPL24, RPL26, RPL27A, RPL28, RPL29, RPL3, RPL30, RPL31, RPL32, RPL34, RPL35, RPL37, RPL37A, RPL38, RPL39, RPL5, RPL6, RPL7, RPL7A, RPL8, RPL9, RPLP0, RPLP1, RPLP2, RPS10, RPS11, RPS12, RPS13, RPS15, RPS15A, RPS16, RPS18, RPS2, RPS20, RPS21, RPS23, RPS27, RPS27A, RPS28, RPS29, RPS3, RPS3A, RPS5, RPS6, RPS6KA3, RPS6KA5, RPS7, RPS8, RPS9, RPTOR, RTN3, RTN4, RUFY2, RUFY3, RUNX1, RUNX1T1, RUNX2, RYR2, S1PR1, SAMD4A, SAMHD1, SAT1, SCARA5, SCARB1, SCD, SCD5, SCMH1, SDC2, SEC31A, SEC62, SECISBP2L, SEL1L3, SEMA3C, SEMA3D, SEMA6A, SEMA6D, SERF2, SESN1, SESN3, SESTD1, SETBP1, SETD3, SF3B1, SGCD, SGIP1, SGMS1, SH3BGRL2, SH3D19, SH3PXD2B, SH3RF1, SHROOM4, SHTN1, SIK2, SIN3A, SKAP1, SLC16A7, SLC1A3, SLC20A1, SLC24A3, SLC25A13, SLC25A21, SLC25A24, SLC25A36, SLC25A6, SLC2A13, SLC40A1, SLC5A10, SLC7A2, SLC8A1, SLCO3A1, SMAD3, SMAD6, SMCHD1, SMG6, SMIM14, SNCAIP, SND1, SNRK, SNRNP70, SNTB1, SNX30, SNX6, SNX9, SOBP, SORBS1, SORBS2, SORCS1, SOX13, SOX5, SOX6, SPARC, SPARCL1, SPATS2L, SPIRE1, SPON1, SPSB1, SRPK2, SRPX, SRRM2, SSBP2, SSBP3, SSH2, SSPN, ST3GAL1, ST7, STAG1, STIM1, STK39, STON2, STRBP, STXBP1, STXBP6, SUFU, SULF1, SUN1, SVIL, SYNE2, SYNPO2, TACC1, TACC2, TAGLN, TANC1, TAOK3, TASP1, TBC1D1, TBC1D22A, TBC1D8, TBL1X, TCF4, TCF7L2, TDRD3, TEAD1, TEAD4, TEK, TENM2, TENM3, TFDP2, TGFB2, TGFBR2, TGFBR3, THRB, THRSP, THSD4, TIAM1, TIMP2, TIMP3, TLE1, TLN2, TM4SF1, TMCC1, TMEFF2, TMEM132D, TMEM150C, TMEM164, TMEM65, TMOD3, TMSB10, TMSB4X, TMTC2, TNFAIP8, TNFRSF11A, TNFRSF21, TNFSF10, TNRC6B, TNXB, TOX, TPM1, TPST1, TPT1, TRAK1, TRPC1, TRPS1, TSNAX, TSPAN13, TSPAN18, TSPAN5, TSPAN9, TTC14, TTC21B, TTC7A, TTC7B, TTLL7, TTN, TXNIP, UACA, UAP1, UBE2H, UBE4B, UNC5B, UNKL, USP53, UST, VAPB, VAV3, VCL, VGLL3, VIPR2, VKORC1L1, VWF, WASF3, WBP1L, WT1, WWC1, WWC3, WWP1, WWTR1, XYLT1, YIPF1, YWHAZ, ZBTB16, ZBTB38, ZBTB44, ZBTB7C, ZC2HC1A, ZCCHC24, ZEB1, ZEB2, ZFYVE9, ZMYND8, ZNF146, ZNF366, ZNF536, ZNF618, ZNF638, ZNF704, ZNRF1, ZSWIM6, ZZZ3

Column: 12964_2024_1587_MOESM22_ESM.xlsx-Dataset_S5-gene
Genes (964): ABCA1, ABCA8, ABCA9, ABL1, ABLIM3, ACACA, ACER3, ACLY, ACO1, ACSL1, ACSL4, ACSS2, ACTG1, ADAM10, ADAM12, ADAM22, ADAM9, ADAMTS18, ADAMTS5, ADAMTS9, ADAMTSL3, ADCY5, ADD1, ADD3, ADGRD1, ADGRG1, ADGRL2, ADGRL3, ADGRL4, ADIG, ADIPOQ, ADIPOR2, ADNP, AFF4, AGAP3, AGTR1, AHCYL2, AHI1, AIG1, AK4, AKAP13, AKT3, ALDH1A2, ALDH1A3, ALOX15, ANG, ANKRD6, ANTXR1, ANTXR2, ANXA2, AOX1, APAF1, APBB1IP, APBB2, APC, APOA1, AQP1, ARFGEF1, ARGLU1, ARHGAP10, ARHGAP12, ARHGAP15, ARHGAP18, ARHGAP21, ARHGAP24, ARHGAP26, ARHGAP28, ARHGAP29, ARHGAP42, ARHGAP5, ARHGAP6, ARHGEF10, ARHGEF3, ARHGEF9, ARID5B, ARL13B, ARL15, ART4, ASAP3, ASCL3, ASPH, ATG7, ATL2, ATP1B1, ATP2A2, ATP2B1, ATP8A1, ATXN10, AUH, B3GALT5, BACH2, BBS9, BCAM, BCAR3, BCHE, BEND5, BICC1, BICD1, BICRAL, BMPR1A, BNC2, BZW1, C2CD5, C8orf34, C9orf72, CA3, CABLES1, CACNA1C, CACNB2, CADM2, CADPS2, CALCRL, CALD1, CAMK1D, CAMK2D, CAMKK2, CAPN2, CARMIL1, CAT, CAV1, CAVIN1, CAVIN2, CAVIN3, CBFA2T2, CCDC14, CCDC17, CCDC6, CCDC68, CCDC85A, CCPG1, CD163, CD2AP, CD81, CDC14B, CDH11, CDH13, CDK14, CDK19, CDK6, CDON, CELF2, CENPP, CEP120, CEP83, CERT1, CFAP100, CFD, CFH, CFL1, CGNL1, CHD7, CHD9, CHIC2, CHST15, CHST9, CHSY3, CIDEA, CIRBP, CLCN5, CLDN5, CLEC1A, CLEC3B, CLIC5, CLIP1, CLMP, CMIP, CMTM8, CMTR1, COBLL1, COL12A1, COL14A1, COL1A1, COL1A2, COL3A1, COL4A5, COL5A2, COL6A1, COL6A6, COL8A1, COLEC12, COMMD6, COQ8A, COX4I1, CPE, CPEB4, CPM, CPXM2, CREB3L2, CREB5, CREBBP, CRIM1, CSGALNACT1, CSPP1, CST3, CTNNA2, CTNNAL1, CXADR, CXCL16, CYBRD1, CYP27A1, CYYR1, DAPK1, DCAF6, DCK, DCLK1, DCN, DDIT4, DDR2, DDX17, DDX42, DDX46, DDX5, DENND2A, DENND5B, DGAT2, DIAPH3, DIP2B, DIP2C, DISP1, DKK3, DLC1, DLG1, DNAI7, DNAJC1, DNMT3A, DOCK11, DOCK7, DOCK9, DOP1A, DPYSL2, DSE, DTX2, DYNC1I1, EBF1, EBF2, EBF3, ECM2, EDA, EEF1A1, EEF1B2, EEF2, EFEMP1, EFNA5, EFNB2, EGFR, EHBP1, EHMT1, EIF1, EIF3M, ELK3, ELMO1, ELOVL5, ELOVL6, ELOVL7, EMCN, ENTPD1, EPB41L4A, EPS8, ERG, ESAM, ESR1, ETS1, ETV1, ETV6, EXOC6, EXT1, EYA1, EYA4, FABP4, FABP5, FAM107B, FAM117B, FAM13C, FAM171A1, FAM222B, FAP, FASN, FAT1, FAT3, FAU, FBLN5, FBN1, FBXL20, FBXO32, FBXO34, FCHSD2, FERMT2, FGD4, FGFR1, FIG4, FIGN, FKBP5, FLI1, FLNB, FLRT2, FLT1, FMNL2, FMO1, FN1, FNBP1, FNDC3B, FNIP1, FOCAD, FOXO1, FOXO3, FOXP1, FRMD4A, FRMD5, FRMPD4, FRS2, FSTL1, FTH1, FYN, FZD4, GALNTL6, GASK1B, GATA4, GATA5, GATA6, GBE1, GFOD1, GGT5, GGTA1, GHR, GJC1, GK, GLCE, GLI2, GLI3, GLIS3, GLUL, GNA12, GNA14, GNAI1, GNAQ, GNG2, GPC3, GPC6, GPIHBP1, GPM6A, GPX3, GRID2, GRIP1, GRK3, GRK5, GSK3B, GSN, GTF2I, GUCY1B1, GULP1, GXYLT2, HACD2, HDAC9, HDLBP, HEG1, HELZ, HERC4, HHAT, HK1, HLCS, HNRNPDL, HPGD, HS2ST1, HSD11B1L, HSD17B12, HSP90AA1, HSP90AB1, HSPB1, HYCC1, ID3, IFT43, IGF1, IGF1R, IGFBP5, IGFBP7, IL13RA1, IL15, IL17B, IL1RAP, IL33, IL6R, IL6ST, IMMP2L, INSR, IQGAP2, IRAG1, IRF2, ISM1, ITGA7, ITGB5, ITPRID2, IVNS1ABP, JADE3, JARID2, JAZF1, KANK3, KAT6B, KATNBL1, KAZN, KCNB2, KCNIP4, KCTD3, KCTD9, KDM2A, KDSR, KIAA1958, KIF21A, KIF5B, KLF12, KLF2, KLF9, KLHDC10, KMT2E, KPNA1, KRT8, KSR1, KXD1, LAMA2, LAMA3, LAMC1, LARP1, LARP7, LCLAT1, LCORL, LDB2, LDLRAD4, LGALS1, LGALS3, LHFPL3, LIMA1, LIMS1, LIPA, LMO4, LNX1, LONP2, LPAR1, LPIN1, LPL, LRCH1, LRFN5, LRIG2, LRMDA, LRP1, LRP1B, LRRC1, LRRC36, LRRC8D, LRRK1, LRRTM4, LSAMP, LTBP1, LTBP2, LUZP1, MACF1, MACROH2A1, MAGI3, MALSU1, MALT1, MAN1A1, MAOA, MAP1B, MAP3K1, MAP3K13, MAP3K20, MAP4K3, MAPK10, MATN2, MBNL2, MBOAT2, MBTD1, MCF2L, MCTP1, MCU, ME1, MECOM, MED13L, MEF2C, MEIOB, MEIS1, MEOX2, METTL15, MFAP5, MGLL, MGP, MICU3, MID1, MITF, MLLT3, MLXIP, MMD, MMP16, MOB1B, MORC4, MPP7, MRAS, MROH1, MRTFB, MSI2, MSN, MSRB3, MTPN, MTR, MTSS1, MVP, MX1, MXI1, MYO1B, MYO1D, MYO1E, MYO6, MYO9A, MYRIP, NACA, NALCN, NAV1, NAV2, NCALD, NCAM1, NCK1, NCK2, NCOA1, NCOA2, NCOA7, NDRG1, NDRG3, NDUFS4, NEBL, NECTIN3, NEDD4L, NEGR1, NEK1, NELL1, NEURL1B, NFAT5, NFIA, NFIC, NFIX, NFKBIA, NHLRC3, NKD1, NOTCH4, NOVA1, NPAS3, NR2F2, NREP, NRG1, NRP1, NRXN1, NT5C2, NTM, NTRK2, NUAK1, NVL, OGDH, OGT, ORC4, OXCT1, OXR1, P3H2, P4HA1, PACSIN2, PAG1, PAQR8, PARD3, PARVA, PAXBP1, PBX1, PBX3, PCCA, PCDH9, PCGF3, PCM1, PCOLCE2, PCSK6, PDE10A, PDE1A, PDE3B, PDE4D, PDE8A, PDGFC, PDGFRA, PDK4, PDZRN3, PEAR1, PECAM1, PELI1, PFKFB3, PGM5, PHACTR1, PHF14, PHF20L1, PICALM, PID1, PIK3CB, PIK3R1, PIP4K2A, PITPNC1, PITPNM2, PKHD1L1, PKIG, PKP4, PLAC8, PLCB1, PLCB4, PLCE1, PLCL1, PLCL2, PLD1, PLEKHA7, PLIN1, PLOD2, PLPP1, PLPP3, PLVAP, PLXDC2, PLXNA4, PNISR, POSTN, POU2F1, PPARG, PPM1L, PPP1R13B, PPP2R5A, PPP6R2, PRDM5, PREX2, PRICKLE1, PRKAR2B, PRKCA, PRR16, PRRC2B, PSD3, PSEN1, PTBP2, PTGER3, PTGR1, PTK2B, PTMA, PTPN13, PTPRA, PTPRB, PTPRC, PTPRD, PTPRE, PTPRK, QKI, QTMAN, R3HDM1, RABGAP1L, RACK1, RAD51B, RALB, RALGAPA1, RALGPS2, RAMP2, RAPGEF1, RAPGEF2, RAPGEF5, RASAL2, RASGRF2, RASGRP3, RASSF3, RASSF8, RB1CC1, RBFOX2, RBM47, RBMS1, RBPJ, RCSD1, RERG, RESF1, RETREG1, REXO2, RFX2, RGMA, RGS5, RHOJ, RIN2, RIN3, RNF144A, RNF169, RNF180, RNF19A, RNF217, RNPC3, ROR1, RORA, RPGRIP1L, RPL13, RPL15, RPL17-C18orf32, RPL18, RPL18A, RPL19, RPL23, RPL23A, RPL24, RPL26, RPL27A, RPL28, RPL29, RPL3, RPL30, RPL31, RPL32, RPL34, RPL35, RPL37, RPL37A, RPL38, RPL39, RPL5, RPL6, RPL7, RPL7A, RPL8, RPL9, RPLP0, RPLP1, RPLP2, RPS10, RPS11, RPS12, RPS13, RPS15, RPS15A, RPS16, RPS18, RPS2, RPS20, RPS21, RPS23, RPS27, RPS27A, RPS28, RPS29, RPS3, RPS3A, RPS5, RPS6, RPS6KA3, RPS6KA5, RPS7, RPS8, RPS9, RPTOR, RTN3, RTN4, RUFY2, RUFY3, RUNX1, RUNX1T1, RUNX2, RYR2, S1PR1, SAMD4A, SAMHD1, SAT1, SCARA5, SCARB1, SCD, SCD5, SCMH1, SDC2, SEC31A, SEC62, SECISBP2L, SEL1L3, SEMA3C, SEMA3D, SEMA6A, SEMA6D, SERF2, SESN1, SESN3, SESTD1, SETBP1, SETD3, SF3B1, SGCD, SGIP1, SGMS1, SH3BGRL2, SH3D19, SH3PXD2B, SH3RF1, SHROOM4, SHTN1, SIK2, SIN3A, SKAP1, SLC16A7, SLC1A3, SLC20A1, SLC24A3, SLC25A13, SLC25A21, SLC25A24, SLC25A36, SLC25A6, SLC2A13, SLC40A1, SLC5A10, SLC7A2, SLC8A1, SLCO3A1, SMAD3, SMAD6, SMCHD1, SMG6, SMIM14, SNCAIP, SND1, SNRK, SNRNP70, SNTB1, SNX30, SNX6, SNX9, SOBP, SORBS1, SORBS2, SORCS1, SOX13, SOX5, SOX6, SPARC, SPARCL1, SPATS2L, SPIRE1, SPON1, SPSB1, SRPK2, SRPX, SRRM2, SSBP2, SSBP3, SSH2, SSPN, ST3GAL1, ST7, STAG1, STIM1, STK39, STON2, STRBP, STXBP1, STXBP6, SUFU, SULF1, SUN1, SVIL, SYNE2, SYNPO2, TACC1, TACC2, TAGLN, TANC1, TAOK3, TASP1, TBC1D1, TBC1D22A, TBC1D8, TBL1X, TCF4, TCF7L2, TDRD3, TEAD1, TEAD4, TEK, TENM2, TENM3, TFDP2, TGFB2, TGFBR2, TGFBR3, THRB, THRSP, THSD4, TIAM1, TIMP2, TIMP3, TLE1, TLN2, TM4SF1, TMCC1, TMEFF2, TMEM132D, TMEM150C, TMEM164, TMEM65, TMOD3, TMSB10, TMSB4X, TMTC2, TNFAIP8, TNFRSF11A, TNFRSF21, TNFSF10, TNRC6B, TNXB, TOX, TPM1, TPST1, TPT1, TRAK1, TRPC1, TRPS1, TSNAX, TSPAN13, TSPAN18, TSPAN5, TSPAN9, TTC14, TTC21B, TTC7A, TTC7B, TTLL7, TTN, TXNIP, UACA, UAP1, UBE2H, UBE4B, UNC5B, UNKL, USP53, UST, VAPB, VAV3, VCL, VGLL3, VIPR2, VKORC1L1, VWF, WASF3, WBP1L, WT1, WWC1, WWC3, WWP1, WWTR1, XYLT1, YIPF1, YWHAZ, ZBTB16, ZBTB38, ZBTB44, ZBTB7C, ZC2HC1A, ZCCHC24, ZEB1, ZEB2, ZFYVE9, ZMYND8, ZNF146, ZNF366, ZNF536, ZNF618, ZNF638, ZNF704, ZNRF1, ZSWIM6, ZZZ3
